Paper: PMC8071421
Source: Rummagene, which extracts columns of genes from supplementary tables. Genes are given as human symbols even where the study used another organism, and not in the table's order.

Column: biomolecules-11-00582.nxml--Receptor
Caption: is weaker compared to that of TRPV1/2 (~54, ~15 vs. ~78, ~67%, respectively) [52] (**Table 1**)  Affinity of the receptors to CBDTRPV1TRPV2TRPV3TRPV4TRPA1TRPM8CB2CB1GPR55
Genes (9): CNR1, CNR2, GPR55, TRPA1, TRPM8, TRPV1, TRPV2, TRPV3, TRPV4
